Gene lists read by software from the paper's tables and supplementary files (Rummagene). Names were converted to human gene symbols, whatever the organism studied; row order is not kept.

Genes (6): GFRA1, NGFR, NTRK1, NTRK2, RPS18, UBC
Column: 13287_2020_Article_1949.nxml--Gene
Caption: by flow cytometry. In general, hADSC cultured in all conditions lacked the expression (< **2**)  Immunophenotype of hADSC. Hemopoietic (CD34) and endothelial (CD45) markers were negative in all culture conditions (< 2%). The MSC markers CD73 and CD90 were expressed (> 90%) in hPL-cultured cells without statistical differences among groups. CD105 was expressed in all conditions (> 90%). The isolation method did not influence marker expression. Experiments were conducted in three technical and biological (3 donors) repeatsCD34CD45CD73CD90CD105

Paper: PMC7537973
